Paper: PMC12341275
Source: Rummagene, which extracts columns of genes from supplementary tables. Genes are given as human symbols even where the study used another organism, and not in the table's order.

Column: 12951_2025_3650_MOESM6_ESM.docx-1-Antibody
Genes (8): ACSL4, CD34, GAPDH, GPX4, NMNAT1, NMNAT2, NMNAT3, PCNA
